Source: Rummagene, which extracts columns of genes from supplementary tables. Genes are given as human symbols even where the study used another organism, and not in the table's order.

Genes (17): AGBL1, ALDH1A2, CNTNAP2, CRISPLD2, FABP5, FBN2, GFRA4, KCNS2, NRN1, PAPPA2, POPDC2, RIMS2, SLC24A4, SLC6A15, SLC6A4, SYNPO2, TAFA4
Column: biology-14-01066.nxml-Table_1-Gene_Symbol

Paper: PMC12383363
